Paper: PMC11227553
Source: Rummagene, which extracts columns of genes from supplementary tables. Genes are given as human symbols even where the study used another organism, and not in the table's order.

Column: 42003_2024_6488_MOESM4_ESM.xlsx-Supplementary_Data_5-Supplementary_Data_5_Immune_signature_gene_sets_collected_from_public_literatures
Genes (46): TNFRSF8, CD160, TNFRSF14, CD276, HHLA2, CD244, ICOS, ICOSLG, CD200R1, CD44, LAIR1, PDCD1, TIGIT, CD200, CD86, TNFRSF18, TNFSF14, CD274, VTCN1, CTLA4, IDO1, CD40, TNFSF9, TNFRSF4, CD28, CD80, TNFSF4, CD27, KIR3DL1, IDO2, VSIR, HAVCR2, BTNL2, ADORA2A, PDCD1LG2, CD48, LGALS9, CD70, NRP1, TNFRSF25, TNFSF15, TNFRSF9, BTLA, LAG3, TNFSF18, TMIGD2

Column: 42003_2024_6488_MOESM4_ESM.xlsx-Supplementary_Data_5-Unnamed_1
Genes (206): NUTF2, PAICS, MYBL1, NUDT1, NUP93, UAP1, FAM167A, CMC2, CENPO, LYAR, TOMM40, PHF19, SNRPD1, UQCR10, F3, CBX1, PSMD2, C11orf24, PFKP, DUT, ALKBH7, CENPU, EIF2AK1, DCLRE1B, MRTO4, UBE2J1, MAP3K8, GGH, EBNA1BP2, CCT5, RNF41, CENPW, MCM3, MCTS1, PSMA7, ADAMTS1, RUVBL1, EIF4EBP1, MRPL12, PLG, AIMP2, RPP40, FARSA, ID2, KYAT3, NOP16, STK17A, BRCA2, LSM4, NUDT15, NLN, KRR1, CKLF, RMND5B, CHEK1, JUNB, PSMC3, TMEM130, TUBG1, MYL6, DHFR, APOO, DCK, SNRPA1, PDIA4, MT1F, HAS2, FARSB, NCEH1, LRRC40, MFSD11, RNF138, RFC3, MRPS28, TUBA4A, PNN, CPEB4, HNRNPR, POLR3K, WDHD1, MKKS, IMP4, PDAP1, MRPL37, MAGOHB, CEP78, TPM3, SNX17, EZR, SLC16A1, PDLIM7, PA2G4, EXOSC8, RPN1, PLOD2, ACTL6A, SH3BP5L, SNRPB, BCCIP, HYLS1, MET, TEX30, RAB3B, GNG11, HAUS1, CPAP, SPAG17, TPRKB, PSMD12, MAPRE1, SPRYD7, MSN, COX17, SNRPA, SMC2, RGS8, LOXL2, NCLN, GPLD1, LMNB2, GLRX3, MRPS16, MYBL2, TRA2B, MCM7, HACD2, LSM3, CDCA4, TPM1, NUP58, FBXO41, TPI1, SDC1, POLE2, ID3, IFT25, NME1, PFN1, SKA1, PLK4, COTL1, DBNDD1, HMGN2, NRIP3, ENO1, BRIP1, SKA2, CORO1C, PGM2, PITPNC1, HNRNPA2B1, SRM, FLNC, WDR54, MT3, VDAC1, NUP107, IFRD2, TPM2, ITGA6, CMSS1, NUP35, COQ2, CDK2, SMS, FAM89B, MTHFD1, PNO1, SAR1A, MNAT1, RBM14, FAM216A, NUP85, SMURF2, ERLIN1, SLC25A5, EMC1, ELOC, PSMD14, SNRPE, USPL1, CENPN, COPS6, RHOC, PPIH, IPO4, ZWILCH, SLC25A40, SNRPC, EIF4G1, MYCBP, TNFRSF12A, EMP2, PLAUR, TAGLN, H2AZ1, VTA1, WDR77, DYNLT1, UMPS, GSTCD, SAR1B, DCBLD2, IL7R, MARVELD2, WSB2

Column: 42003_2024_6488_MOESM4_ESM.xlsx-Supplementary_Data_5-Unnamed_2
Genes (112): ARHGAP9, NCF4, DOK2, NCKAP1L, KLRD1, CD27, SPNS1, CLEC2D, CD3E, GZMK, TNFRSF4, XCL1, CD53, FYB1, CCL5, FCRL5, LCP2, GPR18, MS4A6A, EVI2B, CD8A, GIMAP5, NLRC3, STAT4, CFHR1, MFNG, GIMAP7, MAL, CD40, LPXN, ITM2C, SELL, CD86, PARVG, INPP5D, ITGA4, LY9, CD3D, LAT, MS4A1, MZB1, CD38, MPEG1, CCR2, HCLS1, CFH, ARHGAP15, PLAC8, SLAMF1, CCR7, ARHGAP30, GLYR1, KLRK1, CSF2RB, SIT1, FCRL3, KLHL6, CD52, TRAT1, CST7, CD6, PRKCB, IRF4, PVRIG, IL16, TRAF3IP3, TLR1, IFFO1, TIGIT, XCL2, DOCK2, F5, PIK3CD, RIPOR2, STK10, PLEK, SELPLG, IKZF1, VAMP5, ITK, SLAMF6, TBX21, ICOS, ACAP1, PTPRCAP, PRKCQ, PTPRC, SIRPG, HCST, CD2, LILRB1, GPR171, PAX5, CD48, PAG1, IL7R, TBC1D10C, CD28, CD3G, GIMAP4, IL2RB, GPSM3, LCK, GIMAP6, CD247, CORO1A, TCL1A, ARHGAP25, THEMIS2, LAX1, IL10RA, CD79A

Column: 42003_2024_6488_MOESM4_ESM.xlsx-Supplementary_Data_5-Unnamed_3
Genes (111): RUNX3, CXCR4, MERTK, APOE, CD8A, FNBP1, CSF1R, SELL, EVI2B, PLCG2, FGR, ALOX5AP, ARHGAP15, CCL5, IL18, CCL2, GNPTAB, SAMSN1, HCK, CYTIP, LY86, BTK, TNFRSF1B, NCKAP1L, ADA2, LILRB4, CD33, FLI1, SLC7A7, CD163, PTPRC, SP140, ARRB2, LHFPL2, LYN, TNFAIP3, DAPK1, IRAG2, IKZF1, TNFSF13B, NPL, FCGR2A, LAPTM5, PLEK, LAIR1, LYZ, ADCY7, LCP2, RASSF4, FPR3, DOCK2, IFI30, APOC1, HLA-DMA, C3AR1, RASSF2, PIK3CG, FGL2, AMPD3, TLR2, TBXAS1, GIMAP4, CORO1A, FCGR2B, MSN, CTSS, IFI16, RNASE6, CD53, CELF2, CASP1, HCLS1, CYBB, OSBPL3, SAMHD1, SELPLG, CPVL, GPNMB, C1orf54, IL10RA, MNDA, IL7R, CD48, FYB1, RUBCNL, MPP1, WIPF1, CCRL2, NCF2, FCGR1A, CD52, ARHGAP45, FCGR3A, LST1, NPC2, SLC1A3, CD86, ITGB2, CTSL, LCP1, FMNL1, HLA-DRB1, EVI2A, FCER1G, CD84, SH2B3, MYO1F, VSIG4, SYK, B2M, CTSC

Column: 42003_2024_6488_MOESM4_ESM.xlsx-Supplementary_Data_5-Unnamed_4
Genes (16): CD79A, CD8A, CD37, MS4A1, CD8B, CD79B, CD14, LCK, CD247, CCL5, CD3D, JCHAIN, CD3G, CD19, CD3E, LTB

Column: 42003_2024_6488_MOESM4_ESM.xlsx-Supplementary_Data_5-Unnamed_5
Genes (80): FGD1, SPARC, EPHB2, ARHGAP1, WNT2B, HSPG2, RHOQ, RHOB, ITGB8, FN1, PAK1, COL16A1, MMP11, EPHA2, ITGA5, MMP2, TNFRSF1A, ITGA4, IGFBP4, CDH6, JUP, RHOG, ADAM9, NEO1, SMO, RHOA, TNC, MMP3, DSP, COL6A3, TCF7L2, EPHB4, IGFBP3, RND3, COL8A1, CD44, LAMB1, THBS1, ARHGDIA, ITGB5, ITGB2, CTNNB1, CTNNA1, MMP14, IGF2R, TIMP1, MMP19, RAC1, COL6A1, DVL1, IGFBP5, EPHB3, MARCKSL1, ZYX, IGFBP2, COL1A2, DVL3, MMP17, VCAN, ITGB3, MMP1, SERPINE1, NID1, LAMA4, CD59, EFNA5, LRP1, THBS2, PLAT, PAK2, PXN, LRRC17, WNT8B, MTA1, ITGA3, NOTCH2, ICAM1, SEMA3F, COL3A1, BSG

Column: 42003_2024_6488_MOESM4_ESM.xlsx-Supplementary_Data_5-Unnamed_6
Genes (25): OASL, IFI44L, HERC6, IFIT1, SAMD9, RSAD2, IFI6, MX1, RIGI, IFNG, TAP1, STAT1, DDX60, OAS3, OAS2, CXCL10, ISG15, IFI27, RTP4, HERC5, IFIT2, IFIH1, IFIT3, OAS1, IFI44

Column: 42003_2024_6488_MOESM4_ESM.xlsx-Supplementary_Data_5-Unnamed_7
Genes (24): IFI27, SAMD9, IFI6, IFIT2, IFIH1, MX1, IFIT3, IFI44L, OASL, ISG15, RIGI, OAS3, RSAD2, HERC5, RTP4, HERC6, DDX60, OAS2, TAP1, IFI44, IFIT1, CXCL10, STAT1, OAS1

Column: 42003_2024_6488_MOESM4_ESM.xlsx-Supplementary_Data_6-Supplementary_Data_6_List_of_the_63_marker_genes_for_21_immune_cell_types_collected_from_public_resources
Genes (63): FGR, SLCO2B1, IL1RN, CD38, IL18BP, GLUL, CD160, LTC4S, PARVG, CD72, STAT4, CXCR5, WNT5B, CTSZ, CD8A, FASLG, NCF2, KLRK1, POU2F2, NKG7, AIF1, CNPY3, ADAM8, GNLY, SPIB, BLK, CD22, LCK, EVI5, HLA-DMB, ARHGAP25, AMT, CD7, CXCR6, ADAP2, IL17RE, FCGR2A, POU2AF1, IL21R, CLEC17A, TYROBP, CD79B, STAB1, ANKRD22, SIT1, PTAFR, ACP5, PRF1, FERMT3, CPA3, VNN1, AHCYL1, ITGAM, CD19, CD28, LIME1, RALB, SPOCK2, CD101, ITGA2B, TRAF1, ITGB2, RCSD1
